Gene lists read by software from the paper's tables and supplementary files (Rummagene). Names were converted to human gene symbols, whatever the organism studied; row order is not kept.

Genes (1661): MYOM1 BCAN TTF1 EXPH5 ROR1 IFI16 WNT4 ZNF609 ITGAE TEX11 TLN1 TMIE PGF NKG7 ELAVL3 PIM2 POLR1A USP13 SEMA4C GCK DYSF KRTAP10-2 KLF5 RGSL1 UTP14C NACA PHF2 GRK6 GOLGA3 ZNF552 PDE4C PEX16 CASP5 TTLL3 LY9 BDH2 XYLT1 MAPKAPK3 CLDN11 PLPP3 SEPTIN5 FANCC PI4KB RSAD1 MYCBP2 TMEM126A GFPT2 SPTBN1 TCAF2 ZNF267 BRD4 KNL1 PIGS CFAP58 MTG2 TCEAL5 FASTKD1 DOCK2 ZZEF1 KMT5A ZNF510 IL22RA1 EI24 USP40 GIN1 RUFY3 ERVFRD-1 CRP MYH11 TTC38 CDH5 ITM2B TRIM5 RNF41 ANAPC4 LY75 SLC6A20 ARHGAP10 TAP1 PCDH15 PSPH ELL2 AIMP1 STEAP1 SQOR WARS1 ITGA6 MUSK C10orf90 TNIK SLIT1 PDE12 SLC22A9 LIAT1 NDN CYP2C18 CADM4 MRGPRX4 PNMA8A CELF2 SLC4A1 PRAME CDH19 DOCK10 RAD54L2 HSPD1 SLC36A2 POLR1B ME1 SLFN12 SCRIB DPP6 PHYHIP ADAMTS1 PTCH1 ERCC5 KRTAP4-8 ETFB TWF1 UBL7 ZNF813 CCND3 RALGAPA2 ABCB7 PPARGC1B HOXB13 REDIC1 HNRNPA2B1 LYNX1 LARP1B CYB5D1 MCAM C12orf76 PLXNA4 SPEG IPO8 PLXDC1 ADGRV1 SAC3D1 SPON2 POLD2 CEP89 COL5A3 CEACAM1 U2AF2 CCDC184 NEK5 BLTP2 SCN4A FAM81A PPP3CA DUSP7 PPL STX1B REG3A WDR11 COL4A6 COBL MEN1 HAPLN3 SYTL2 CNOT7 BCOR MTHFD1 ZDBF2 LHX4 MYO9B ADGRD2 SLC30A2 NLRP13 ABCA3 VCF2 DDI1 ANO10 KBTBD6 GALNT3 ESYT3 MGAT4B SLC7A6 RAP1GAP PCDHAC1 ABCC1 PDPN PLEKHG4 CEMIP TMEM132A TFR2 ASAP3 STAG3 BRCA1 CPA5 PCDHB7 UBE3B GLIS3 SEZ6L ALDH6A1 CEMP1 PKM FAM13A DMXL2 GRIA3 CD300A DYNC1H1 RAPGEF6 ATXN1 TUBA8 WNK3 THSD7B TMT1A SREBF2 RHPN2 ZSWIM5 TENM2 DNHD1 SERPINB10 TNS1 CHAT SLC22A6 ARHGEF17 SGO2 HMG20A BTN1A1 ATRN ZC3HC1 ITPR2 MFN1 ZNF142 SREK1IP1 ATP2B3 XPO7 SCN8A ZMYM3 TRERF1 TTC3 AKAP9 CBLL2 SIAH3 ABT1 C9orf78 ZNF616 FCGR3B EIF2B3 CYP2R1 ZFP42 RABL6 CCDC39 HHLA1 LRCH4 SLC45A3 NUMA1 FOXRED2 CENPE GOPC CEP85 OGFR RIGI GMFB DHX9 DHX29 RB1CC1 MCM8 BCR GANC KIR3DL3 LANCL2 SNX6 RFC3 STARD3 VPS41 GJB6 ARFGEF3 TMPPE THBS4 ERCC3 IGFBP1 PDE10A TJP2 PTPRF UPP2 ADGRA1 MAP1S PTBP1 CEP120 ZMYND8 BCHE PPRC1 PCDH7 HSD11B2 CDK16 MYO7B ADSL TNFRSF9 IGFN1 KCNIP1 GLI4 REV3L HDAC6 COL5A2 MFAP4 ITGB3 AGT COL7A1 USP53 SALL4 TGFBR1 SHANK2 MAP2 TBC1D25 HS6ST1 PPIB TPPP MCM2 DENND2A MICALL2 SLC22A23 TINF2 ZMYM5 RPGR ZNF236 ARPP21 C8G KIAA1614 DCBLD1 ERN1 FTSJ3 ZNF28 BOLA1 DDX43 ZC3H3 SLC22A17 TNK1 ZNF792 XCR1 SLC17A4 PPM1K CALCRL BTD FAM153A ZFYVE16 TNS2 GUCY2C MED27 ZNF317 C1R PRB4 PRR21 ULK4 NCOA6 PKD2L1 FOLH1 PLA2G4F SF3B1 BICDL2 UNC50 BMPR1A TOP1 WASHC4 SNX24 ZNF660 BEND5 ACSL4 UBE2F CABLES2 RNASE9 HERC5 TSHZ1 SLC16A4 NAV2 NIPBL DPYD UBE2V1 TGS1 SON FBXL7 ZNF624 IRF8 EPHA1 SLC67A2 ABCF1 GNG8 PAPPA ACLY ENDOV IQSEC2 PCDH18 IGSF10 NPEPPS TNFRSF25 TLR7 CLTCL1 AFF2 ESRP2 KNOP1 MAST1 ABTB3 CHST11 SALL1 HTR3E PLEKHO1 SLC25A38 GTF2F2 TXNRD2 IFI44L GAGE2D SLC6A17 KIDINS220 KIAA0586 TPK1 USP32 MEIOC ERI2 SHROOM1 SKIC2 ZNF275 BCKDHA SGF29 MAP6 FECH OSBP ADAM21 CNN3 DDX20 PIWIL2 JAG1 KDM4A ADGRF1 USP10 RERGL HIPK4 MAP1B ERICH6 CD37 SLC22A1 VMA12 CHST6 ZCCHC13 PCTP PRDX5 BTBD8 MORC3 ZNF814 MEGF10 SLC71A1 MCHR2 TPTE2 PARD6A GRIN3A INAVA RNF40 DNAJC11 IGSF1 MTRR P4HA2 SLC45A1 RDH11 CARD9 FBXO9 ZNF347 LRP1B ZNF132 LDB3 RASAL3 ME3 PDGFRA PILRA PLS3 PI4K2B ECT2L LCN10 NTNG1 TBC1D24 ATG4D GRPEL1 IL6ST GCNA CLIP4 KCTD20 DZIP3 CFAP251 HDC RHCG SPP1 CASS4 DDHD1 RET SLC35A3 SCML4 SLC7A2 KRTAP5-8 PNPLA8 BTNL8 USP19 SPINK5 CAMK2D PRDM12 CDH16 SLC2A13 FOCAD PROX1 EEFSEC FBXL16 TAAR8 NOCT IFT74 BNC1 GALNT18 NCAPH RAPH1 CSRP2 LINGO4 SLCO4A1 SUSD6 SRRM5 MSS51 DIS3L CUX1 CEACAM16 TRAF3IP2 OLFM1 MTUS2 HIRIP3 OSBPL2 PDIA3 TRIM3 NRXN3 DGCR8 FOXJ2 CDON PLCG2 RBM42 ZNF804A PLEKHG4B PRAMEF22 DISP2 RASGRP2 RBBP9 AFAP1L2 ARHGAP5 KCNQ3 PADI2 PNLIPRP1 OXLD1 FAM111B SCAMP2 UGT1A9 ASPG ZNF496 AP4M1 AFAP1L1 SLC6A14 SLX4 IFT140 ZNF551 DDX21 PAK6 ABCG4 MAP1A ASIC4 PLXND1 AARSD1 RANBP2 POLR2J3 PREX2 HNRNPF RPE KIAA1217 UPF1 GH2 NCAM1 HIGD2A SBSPON FRAS1 CSF1R SPTBN4 SPATA25 SMARCD2 PKDREJ PTCD2 EVI5L DSE ATRX MEGF8 GALNT1 SLC26A4 ATPAF1 ZHX2 BLM LARP7 BICD2 SLCO1C1 PTPN3 CCDC183 KARS1 FAM209A CD101 TMEM151A RSPH14 CDK11A STX11 MYH10 CHD1L ABTB2 XKR8 CILP DBNL MLEC WNK1 TBKBP1 RBM27 CATSPERD SLC19A2 WSB1 MASP1 DAW1 CSMD3 ZDHHC11 SLC20A1 ABCC2 LIPC CC2D1A SPATA21 SIGLEC12 UTP11 RAB2A DDX53 EPHA5 SYNE4 IMPA1 ZNF385D TMCO6 GRM7 LRRC66 SLC35E2B P3H1 FAH DOCK6 TOX3 UMODL1 CPSF1 MAP3K4 ABCC10 QSOX1 SPAG8 STIL HRG TIAM2 ROR2 ATXN3 IFNA5 NFIC DOCK9 PARP8 TOPORS PHF3 SLC6A11 REEP2 EFCAB7 NCOA1 ODF4 TIMM23 SLC17A1 LDLRAD3 AMY2B ANKRD40 IL21R RLIM CSRNP3 FREM3 ATP10D G2E3 TAS2R19 KCNH2 SIMC1 CSTPP1 APCS RPL3L TMEM9 CDH3 PTPRE TMEM132C PSMB1 NHLRC3 GTF2I FAT3 HEATR5B LCOR ZNF451 REPS1 ACAT2 TRIM72 TAPBP CADPS KRT86 TNNI1 ACD TXNL4A MXRA5 PGAP3 POLR1G TRIM56 TAOK1 ZNF534 FBXL14 TXNDC15 SAMD3 HOXA5 SLC29A1 LMAN2L UBE2J2 CCDC186 MPDZ WDR4 OAS3 ZNF286A PPP1R16B UNC13C ZNF615 CDK9 ERCC6 HIBCH EPHA3 IL40 LTBP4 IMMT NLN UPF2 AIM2 QSER1 TRAF7 PLEC CRYBG3 IYD CNTNAP5 ZYG11B GNAT1 NTAQ1 RAB11FIP5 TRAPPC11 IMPA2 ADPGK SEC14L1 ADGRL1 GBP4 SCFD2 NSDHL MED13L FBXO39 NCKAP5 PLIN4 CSPG4 NOS1AP TEAD4 ROBO2 BRWD1 SLITRK1 NAV1 ZFAND4 CA13 NCAPG2 SF3A1 CCDC150 KRT85 LRBA EXTL3 SORCS2 L3MBTL1 CREB3 ARID4A ADARB1 DNAH8 SDR42E1 DISP3 CISD2 TFAM CRYBA2 ZFPM2 NOVA2 ENAH CD46 C11orf87 ZSWIM8 GAREM2 MRPS22 CTSO KRTAP3-2 PEAR1 IKBKB GEMIN7 HERC3 WNT5A PRSS1 MED12 CACNA1H ZNF324B DCDC1 AP3B2 SMOX ESR2 N4BP2 SDHA XYLT2 PIGB YTHDC1 SPMIP7 KIF13B WDR5B CLOCK DNAJC12 IL1R1 ZNF98 PPP4R4 ADGB ZNF419 SAMD14 CERCAM LAMA3 KIF25 FIG4 PAFAH1B3 NR4A2 TULP2 ELMO2 FASTKD5 GRIN2B H2BC3 RNF123 MRGPRF ZFHX3 SACK1B KRTAP19-2 EP300 LCE4A LAMB4 ITSN1 RYR1 COL12A1 SNRPB2 CDHR5 NRG3 ZBTB32 UGT1A4 VWA5B2 EML2 ZFX GNPAT HDAC7 EIF2A RBP3 CD1A MLLT3 HOXD10 PLBD1 ABCA12 SLC35F5 CD200R1 MARF1 NUTM1 CATIP GTF3C2 TMEM223 CTBS LPIN1 TLR8 DLC1 ZBTB44 CSF3R GXYLT1 CTCF FGD2 PDP2 KIF4A NDUFA12 ANKRD17 FANCD2 DOCK8 STAR ATG2A PXDNL MYEOV SUN1 LRRC27 DOC2B KRTAP9-2 PID1 CHRNA9 PXMP2 HECTD4 PIK3C2B MRNIP ZFPL1 LMO7 DDX10 CHST2 PLEKHG2 ADD1 PTPRN2 MBD1 FNDC3A SYNRG OPN1MW SCG2 TSHR ANP32B CACNA1C EIF4G1 CAMSAP3 ANKRD36 PITPNM1 CATSPER4 SAP30BP LRCH1 NEFH CNTNAP2 CHFR ADAMTSL1 RYR3 TNC KRT5 SPRYD3 ARID2 RO60 CLEC11A FBLN5 ZNF18 KIAA1755 SLC25A25 NPIPB15 SPEN TXNDC9 B3GNT3 ARHGAP24 RNF144B PHF10 CAMK4 MOV10 PRRC2C CEL GTPBP1 WAC SMU1 TEX38 SLC39A4 MSH3 DOCK4 WDR3 FGFR1OP2 SMARCD1 STK10 ZNF385A PRSS55 DPPA4 PRAMEF13 PARD3B PRB2 TSG101 ARHGEF5 BROX POU6F2 BTNL3 AMMECR1L TMBIM4 SVIL SBF1 SH3BP4 FAT4 PPP2R2C MYT1L LIG4 RELCH LHCGR NHSL1 RGS2 AGTPBP1 EBF1 GNA14 BMX FLNA TRIM74 SECISBP2L ZNF626 USP48 CD74 NAGK PDE4A NDUFAF6 PCDHB13 ZNF83 PARM1 URB2 FBXL15 DUOX1 BTNL9 PARP9 LAMC3 IGF2R GREB1L ZNF480 MNDA ANKFY1 SLC52A1 WDR93 DIAPH3 MYO18B MTHFD2L PLG FSTL4 DPH1 COL2A1 SLC6A16 MRRF ARHGEF6 MFSD2B AGO3 MAST4 STRN FLNC SPOCK3 AMPD3 ZNF721 RRM2 SETD2 DLG5 KRTAP4-3 TNFAIP6 PPIAL4A ZNF567 PIEZO2 TUBA1B KRTAP4-2 MIS12 AHSG TMLHE PLEKHA6 ARAP1 C8orf58 DIP2C RFC1 ADGRA3 GPR84 PTGER4 NCOR2 CHD4 CFAP45 DOCK11 ANK2 MAGEB4 CTNND1 NSD1 WDFY3 MBD3 ZNF479 SHROOM3 BMP2K RGPD1 PRH2 TSHZ3 RBMXL1 CAMK1D ASTE1 CCDC149 SSX4B TUBB8 TRPV1 DOCK5 DDI2 SYT11 TLR9 IL9R NHLRC2 CCDC127 POLA2 SUGP2 EEA1 RANGAP1 MAML2 SPG11 ZNF70 FAM50B NBEAL1 DLG2 GALK1 LYZL2 SMC4 TANGO2 CACNA1A FAM174B RBM11 C22orf42 ABCA7 TREML2 PLSCR5 CFTR CHD7 SLC38A8 UNC79 PLXNA1 ARHGDIA CMA1 CETN1 GDF9 FOXK2 ANKK1 ADAMTS6 FFAR1 TP53BP2 THTPA PCF11 OLR1 AZU1 RETNLB SSMEM1 NHS CD19 LRGUK HIP1 CEP295 CUL7 ULK3 FOLR3 FCRL4 ACY3 SUPT20H OSBPL7 MYOG ARHGAP35 HPR CC2D2B RIOK1 GSX1 PNPLA7 TTLL2 RPS21 NEMP2 TCHH JPT1 ZNF143 CS RASSF3 LMTK2 STRA8 LDB2 MGAT2 IQUB TMCC2 KCNN3 ABCC9 HCN3 EP400 NDUFAF2 CACNA1S CEP170 DNAH6 SMAD4 CES1 NCOR1 IL7R WDFY4 DELE1 BPIFB2 DNAH7 SFI1 CENPI CALM3 ZSCAN32 SPTA1 CLINT1 ZFP28 PCNX3 PLVAP AAAS PCDH9 TAF1B FHIP1B DHX8 FAM20C SLC9A7 GAA KIAA0319 PLOD1 NCOA4 GTF2IRD2 SYNJ1 METTL15 SLC18A1 HNF4A TEX15 IPO13 APOA4 OBP2B TARM1 RBBP8NL GMPR SHOC1 ADAMTSL3 TPSAB1 PGRMC1 GUSB ELOVL3 MATN3 TRIM40 GNAI1 ARK2C TENM4 MANEAL DHRS9 MACC1 SEMA5A ARHGAP42 MADCAM1 ACIN1 AACS ADAMTS19 GPC6 BRD10 HERC2 SECTM1 PTPRQ EIF4G3 PPP1R12A TGM5 DNM2 AKIRIN1 CDHR3 FLRT1 TIPARP GPR12 USP31 ERBB2 EEF1AKMT3 LRSAM1 SP4 TMEM41B IGSF3 PKHD1 CRAMP1 SRL FEZF2 FAM120B TTYH3 PLA2G2D KCNQ1 WDR46 SKAP2 PDCD11 RAB39A HUWE1 LIPG PCDHAC2 SYT1 NUP85 NKX2-8 TTC39A KLHL40 PLEKHA7 RBSN C2orf78 ZNF823 RBM10 MFGE8 ACACA GPATCH11 RPS6KA2 EPB41 DSPP PITX3 FEN1 SGK2 ZNF474 PWP2 DNAH3 POM121 MICAL2 AASDH RELA P2RY11 PTH2R CLCN1 ETS1 EPHB3 ZBTB24 ARHGEF10L NF1 TRDMT1 SUGP1 NES MTFR1 STIM1 RPL6 SLC9B1 CATSPERE CGNL1 STRADA ATP8B4 ASB7 CEBPA FLT4 CHEK1 GLI1 ENAM CLBA1 AP2A1 LETM1 DYNC1I2 HSD17B4 GRIA4 EVPL TAS2R30 MAP9 GON4L ASPM TDRD6 ASIC5 TAS2R31 POLD1 KMT2A AKAP17A ADGRG4 ZC3H18 ZNF519 PCDH17 M1AP UBIAD1 PRSS3 CYP11B1 ZNF516 SLC18A2 NGB WDR64 ASB15 IQSEC1 ZNF578 GOLIM4 NBPF9 SEC63 ACSM3 PLEKHG1 ZNF226 RITA1 TMEM201 CD163 SPECC1 LYPD5 GLYCTK PASD1 PTGIS CD38 SACK1A LRRK1 NPRL3 ANKLE1 ZNF554 C16orf96 ZNF394 TAX1BP1 HNRNPM OXCT2 KRT35 CSMD1 SCN7A BPTF CFAP52 KDSR PHF19 EIF4A2 SPAG9 SYS1 SFRP4 RGPD3 MMP9 ELOVL1 C14orf39 PDE6G SRGAP1 MRPL55 CCDC172 GPX3 SLC6A9 WNT2 RAB33B CST3 TDP1 ITM2C GPX5 MRPS26 DISP1 PKHD1L1 CHAD EME1 CRYL1 NAT8 CHERP FAM193A PYGL BDKRB2 NKIRAS2 ZNF230 RARG TXLNB SH3PXD2B HMCN1 SMC5 MYO7A FADS1 SERPINC1 SLC38A7 EFR3A PNRC2 STKLD1 ZNF446 PPP1R15B NFKB1 DOCK7 MAGEA10 PHC2 ITPKC ZNF827 KALRN DMBT1 HEPHL1 TPSB2 TAMALIN TAF4 PCDHA11 CACNA2D4 VCP TOMM34 NET1 RPP25L SHOC2 SULF2 ANKRD60 UBXN11 CCN6 KLC2 SLC4A2 VSTM4 ANLN SOX9 PNRC1 TNN CELA3B PCNX4 CHST15 HSF2BP KCNB1 SLC36A4 NEDD4 TICRR IQCE ADM CYB5R4 GALNT2 UNC13A CFAP263 ANKRD30B AXIN2 PHIP SGSH BEND3 MACF1 MFSD8 LRP4 SUPT5H ALS2CL SCN3A MSMO1 GBA2 TRIM37 ATP2C2 HTATSF1 KRTAP19-4 HEPH PPIAL4G NMBR CUEDC1 ATP2A1 C3 LILRA1 PINK1 RFX1 TCF20 PRX SLCO1A2 ZC3H15 CTNNBIP1 MANBA SHC1 KIF20A KRT18 BIRC6 MFSD6 ZNF181 DSG2 KCNAB3 NR1H3 NUP188 SERPING1 DPH2 NLRC3 SEMA3E ETV5 TPSD1 CAPZA1 TRAF2 MRC2 TGOLN2 UTRN TOPBP1 EFS ARIH2 PHYHIPL ITGAX MAPT MFAP5 ERC1 DHX57 PI4KA PPP2R2A CDH23 ULK2 APPL1 JPH3 LHX8 BRPF1 SLC4A4 EEF2 SP140L BTBD9 KIAA1549L MAST3 PODN TAF1L B3GNT4 WDR7 LTBP2 INSRR DRP2 ECD NUTM2G PCDHB1 TSNAXIP1 RUBCN FNIP1 KIAA1191 PRAMEF12 ITGB4 QKI INPP5F TMEM102 ATXN2L ACSF3 GUF1 PGLYRP4 E2F4 SUN3 SI MYOCD SLC35G5 ZMYM4 CYP7A1 MAGI3 NUP205 TRIM13 L1TD1 EXO1 BMS1 FBXW12 RIMS1 FKTN REC8 HOXB1 ETV7 CREM IFI30 LOXHD1 KCNK9 CYP27A1 WFDC13 LPXN GALNT16 MGA NPHP4 ZNF676 ACER1 TSGA13 ARHGEF25 ACO2 EIF3L GCGR TOP3A RBM25 PBDC1 PCDH1 JAG2 BNC2 SDK1 VCX3B HRH3 HLX TBC1D3B MAMDC4 SMG9 CAVIN1 SLC2A12 MS4A6A TRIM59 SPDL1 ANKRD20A1 SMPD4 F8 RECQL5 FAM186A GUCY2D SH3GLB1 COL16A1 DNAH1 ADAMTS12 POTEC FCRL2 LRPPRC AK9 CHCHD3 IL1RN TFAP4 LMNA TBC1D5 RBBP6 TMPRSS13 CALD1 FHOD1 KIAA1671 EMILIN2 TUBG1 CEP192 CD55 DNAI4 FASTKD4 CDKL2 ESPL1 RPS9 PLXNA2 ERAP2 TFF1 P2RX6 POM121C KAT7 RAET1L HECA BLTP1 RFX7 ADAR DNAH2 CYP11B2 MYD88 GNG11 SLC23A1 HMGXB4 MFSD11 LRRC7 DNA2 DOP1A
Column: 12885_2016_2452_MOESM9_ESM.xlsx-nonsynonymous_somatic_mutations-Gene

Genes (5): B2M GREB1 PPIA TFF1 PGR
Column: 12885_2016_2452_MOESM1_ESM.xlsx-Sheet1-Gene

Genes (11): FAAH TUBA1C ERBB2 RAF1 TUBA1A HDAC1 MAPK1 BIRC5 BCL2L1 PSMB5 ABL1
Column: 12885_2016_Article_2452.nxml--Specific_target_gene
Caption: resistant cells that developed both new sensitivities as well as co-resistances, the tamoxifen-resistant MCF-7 Tam**1**  Tamoxifen-resistant cells develop individual as well as common drug sensitivities and co-resistances. Sensitizing and desensitizing drugs, drug target classes, specific target genes and as well as affected cell lines are listedBCL2L1RAF1ABL1MAPK1ERBB2TUBA1AFAAHPSMB5Specific target geneBIRC5HDAC1TUBA1CmTOR

Paper: PMC4932681
